Paper: PMC11696792
Source: Rummagene, which extracts columns of genes from supplementary tables. Genes are given as human symbols even where the study used another organism, and not in the table's order.

Column: 41467_2024_55647_MOESM4_ESM.xlsx-Primary_data_isoforms-Gene_names; 41467_2024_55647_MOESM4_ESM.xlsx-Primary_data_isoforms-Gene_names_1
Genes (330): RPS14, RPN1, HNRNPAB, RPL27, PGAM5, SRSF3, RPS12, MRPS35, EIF2A, SRP9, MRPS22, RPL24, RPSA, EWSR1, HSPA4, SELE, SEC61B, H1-10, ARF4, GNL3, SNRPD3, WDR77, RPL28, YWHAB, IFI16, GTPBP1, ASPH, SRSF7, NPM1, DHX15, EIF2S2, TSLIG3A, DSTN, RPL10A, HMGA1, PARP1, RPS8, RPL18, RARS1, H1-5, RPL32, ASCC3, RTRAF, EIF5B, MND1, RPL17, CPA4, LARP1, SQOR, XRCC6, RPL34, KIF20B, S100A10, RPLP1, CSDE1, YBX3, RPL29, ANKRD17, PRB3, RPS23, NONO, EIF2S1, EIF3B, MRPS6, SF1, MRPS27, ABCF1, SRSF5, LASP1, RPL6, MCM3, MRPS28, MRPS33, SFN, PKP3, PRR4, SARS2, RPS29, RPS3, ABI2, ITGB4, TUFM, YTHDC2, RPL10, KHDRBS1, EIF4B, SUB1, G3BP2, TMA16, RIOK1, EPRS1, RPS9, SEC61A1, SYNCRIP, VASP, MRPS31, PA2G4, RACK1, LRRC59, PRKRA, RECQL, RPL13, BAIAP2L1, DIMT1, RBM10, TFB1M, TEX12, RPS25, TSR1, RPS27, RPL23A, MRPS2, PCBP1, SUPT16H, NOP16, MRPS34, SSRP1, EEF1D, USP10, MRPS15, PAK4, G3BP1, LACC1, HNRNPM, C11orf98, MRPS12, RPL9, BCAN, PPM1B, EIF2AK2, TRIM28, MTDH, ZNF598, SNRPD2, NUCLEOLIN, ARHGAP10, SRPRA, HSPD1, DDX28, S100A6, SLC16A1, STAU1, ENAH, CYFIP1, MYH9, SERBP1, MRPS10, EEF2, SFPQ, RPS15A, BAIAP2, MRPS14, TCOF1, RPL36, RPS17, RAN, RPL19, CTNNB1, AP2M1, NMT1, RPL12, ILF3, DDX17, ZC3HAV1, IARS1, RPL22L1, GTPBP4, MRPS5, MRPS25, TSLIG3B, HNRNPA0, SLC25A6, CYFIP2, MRPS23, HNRNPK, HLA-F, PCNA, RPS18, RPS28, YBX1, CKAP4, HNRNPA3, RDX, FAU, CKMT1A, MRPS17, MRPS26, SRPRB, TFAM, DDX1, ABI1, WASF2, LLGL1, NACA, PRKCI, POP1, RPS15, RPL37A, PYM1, MARK3, THRAP3, DAP3, HSPA5, TUBB6, LAMB3, RPL30, XRCC5, RPS2, HDLBP, RPL11, HNRNPA2B1, ATOH1, NHSL3, SRSF6, RPL21, KIF2A, RPLP2, HNRNPU, RRBP1, RPS20, RPL7, HNRNPF, HSPH1, RPL38, RNH1, HEXIM1, RPL14, THUMPD3, RPL5, ARHGAP12, STRAP, DNAJA1, MRPS7, CAPRIN1, TFPI2, NCK1, HNRNPH1, CTNND1, GRSF1, NCKAP1, YWHAH, SLC25A1, WASF3, DDX6, DHX30, CHLSN, TJP2, MRPS18B, PTBP1, RPS7, LRRFIP1, MRPS9, DHX9, SRP14, MAP4, ILF2, CAVIN1, UBE2O, RPL27A, PABPC4, DIS3, LRPPRC, ASAP1, MAP7D1, RPS4X, RPL8, ARHGEF2, CLNS1A, ERAL1, CLU, MCM5, PACSIN3, RPS6, BRK1, ZC3H15, LRRC47, RPL35A, HNRNPD, LAMA3, MRPS24, SRPK1, RPS13, FLNA, U2AF2, RCC2, EIF4A1, NCK2, RTCB, RPL7A, ALYREF, YWHAQ, PPP2R2A, YWHAG, LAMC2, YWHAE, EIF3D, WASF1, HSPA4L, RPS16, FRG1, MRPS16, TBL2, PTCD3, DPM1, DDX5, PRKDC, TRIM25, RPL15, RPL23, RPL18A, RPS19, PABPC1, PRMT5, EVL, HSPA9, RFC2, NOB1, RPS3A, FLII, HNRNPUL1, RPL3, RPS11, RPS24, SPATS2L, C1QBP, SRSF1, RPL31, RPL4, UCK2, RPS5

Column: 41467_2024_55647_MOESM4_ESM.xlsx-i1-Gene_names; 41467_2024_55647_MOESM4_ESM.xlsx-i1-Gene_names_1
Genes (305): RPS11, NCK2, EIF2AK2, DSTN, LAMC2, RPL4, RPL24, MRPS6, PARP1, GNL3, RPL7, YWHAE, RCC2, SNRPD2, RRBP1, TCOF1, MRPS5, SYNCRIP, MAP7D1, SRP9, H1-5, DHX30, SSRP1, RPL22L1, RPL23A, DIS3, PABPC4, CKMT1A, RBM10, MCM3, MRPS22, DHX15, NOP16, SEC61A1, PCBP1, HDLBP, YWHAH, RPL10, RPL27, RPS7, SFPQ, SRPRB, MRPS16, HEXIM1, RPS25, CYFIP2, SLC25A1, RPL11, LAMB3, LAMA3, RPS16, C1QBP, RPL18A, RPS12, H1-10, TEX12, SRSF7, RPL38, RPL28, RPL9, ENAH, RDX, BAIAP2, LLGL1, ABI1, RPS3A, HSPA9, TSLIG3B, TJP2, S100A10, RPS29, EVL, SRSF1, SF1, HNRNPA3, PRKDC, DIMT1, TUFM, RPS6, MCM5, PAK4, SLC16A1, WDR77, LARP1, DDX1, MRPS2, GTPBP1, RPL32, GTPBP4, PKP3, LRRC47, PRMT5, RPL12, ARHGAP10, BCAN, TFAM, SPATS2L, RPS4X, RPL14, MRPS15, RPS28, WASF1, XRCC5, PGAM5, PRR4, SUB1, LRPPRC, RPL15, RFC2, EIF4B, EIF3D, BRK1, PACSIN3, ZNF598, ASPH, FLNA, HSPH1, RPL34, MRPS7, ABI2, SERBP1, G3BP2, YWHAB, IARS1, RPS15, HNRNPF, PRB3, GRSF1, ASCC3, EPRS1, RECQL, MRPS24, EIF2S1, NCKAP1, PRKCI, RPS27, RPL7A, ANKRD17, MRPS34, KHDRBS1, ARHGAP12, UBE2O, EIF5B, MRPS9, DNAJA1, FAU, YBX1, TFB1M, HSPD1, RPL35A, TRIM25, RPL5, XRCC6, NUCLEOLIN, RAN, EWSR1, RPL23, NONO, RPL30, ARHGEF2, EIF4A1, CHLSN, RPL29, THRAP3, NACA, G3BP1, RPS23, RPS17, SFN, SNRPD3, ABCF1, EIF2S2, RPL13, ALYREF, LASP1, RPS5, SRSF5, SEC61B, LRRC59, MRPS17, MRPS33, WASF2, RTRAF, PTCD3, PYM1, RPLP1, NCK1, CSDE1, SLC25A6, MRPS35, YWHAG, RPS15A, PA2G4, TMA16, LRRFIP1, EIF3B, RARS1, NOB1, HNRNPH1, U2AF2, ERAL1, EEF1D, TFPI2, MAP4, SRP14, HNRNPD, DHX9, ZC3HAV1, RPS8, C11orf98, HNRNPUL1, RPL36, PABPC1, RPL19, FRG1, VASP, RPSA, EIF2A, SARS2, RPL17, TRIM28, CTNND1, MRPS26, RPL31, SUPT16H, NHSL3, RPS3, PRKRA, HNRNPAB, RACK1, PTBP1, SQOR, WASF3, PPP2R2A, TSR1, ILF3, HSPA5, RPL8, RPS24, RPL37A, USP10, CKAP4, EEF2, RPN1, RTCB, CAPRIN1, RPL18, ILF2, AP2M1, RPS14, SRSF3, RPS13, NPM1, RPL27A, ZC3H15, MRPS23, RPS2, MND1, CAVIN1, HNRNPM, S100A6, RPL21, NMT1, RPL6, POP1, MTDH, MRPS12, MARK3, RPLP2, SRPRA, MRPS31, DDX6, DDX5, MRPS28, FLII, HNRNPA2B1, BAIAP2L1, YWHAQ, STAU1, DDX17, STRAP, KIF2A, HNRNPU, RPS18, YTHDC2, MRPS14, RPS20, RPL10A, TSLIG3A, HNRNPK, MRPS10, MRPS18B, RPL3, ASAP1, CPA4, YBX3, IFI16, RPS9, RPS19, DAP3, SRPK1, CYFIP1, RIOK1, TBL2, SRSF6

Column: 41467_2024_55647_MOESM4_ESM.xlsx-i2-Gene_names
Genes (157): DHX30, RPS8, ALYREF, EIF4B, RPL8, SSRP1, RPS23, WASF2, RPL35A, ABI2, RPL4, RPL27, SYNCRIP, RPL36, DDX17, RTRAF, RPS14, RPS3, SFN, G3BP1, RPL38, C11orf98, BAIAP2, RPLP1, EIF4A1, RPL18A, RPS5, EEF2, CSDE1, RPS19, RPS29, CKMT1A, RPS25, RPL29, RPL12, RPL7A, SRP9, RPL30, RPL34, TSLIG3B, STAU1, HNRNPK, DHX9, DDX1, TRIM25, MRPS22, FAU, MRPS23, ARHGAP10, MRPS9, ZC3HAV1, H1-5, ILF2, YWHAE, RTCB, RPLP2, RPL9, SLC25A6, HSPA5, CYFIP2, EIF2S1, HNRNPM, SRSF3, RACK1, CYFIP1, RCC2, MRPS7, ABI1, BAIAP2L1, BCAN, RPL28, HNRNPA2B1, RPS18, MRPS2, RPS3A, PABPC1, RPL31, RPL27A, RPL13, RPL7, RPL21, RPL3, RPS7, EIF2A, YWHAQ, C1QBP, RPS27, LRRC59, RPL23, STRAP, RPS9, SRSF6, G3BP2, XRCC5, MAP4, ARHGEF2, NUCLEOLIN, NHSL3, S100A6, RPL24, RPS11, BRK1, RPL10, ILF3, RAN, RPS15, RPL6, PAK4, NPM1, RPL32, RPL19, CAPRIN1, RPS15A, HNRNPD, RPSA, SRSF7, RPS4X, NACA, RPL37A, EIF2AK2, VASP, RPL23A, RPS17, ENAH, RPL11, HNRNPAB, RPL17, RPS20, MRPS12, LARP1, HDLBP, RPL18, RPS12, HNRNPU, CPA4, RPL14, YWHAG, YBX3, RPL5, RPS2, RPL15, DDX5, LRPPRC, SUB1, SRSF1, XRCC6, YBX1, RPS13, ASAP1, RPL10A, NCKAP1, RPS6, RPS28, MRPS16, EIF2S2, RPS16, RPS24

Column: 41467_2024_55647_MOESM4_ESM.xlsx-i3L-Gene_names
Genes (291): RPS25, PKP3, PTBP1, LRRC47, HNRNPA3, NUCLEOLIN, ALYREF, RPL31, RPL10, RPL5, CLNS1A, BAIAP2, LAMC2, DDX5, H1-5, MAP4, KHDRBS1, MRPS35, MRPS23, MRPS27, ASPH, RFC2, PTCD3, RPL9, DHX9, NPM1, DIS3, PRKCI, EIF2A, HNRNPA2B1, SSRP1, MRPS15, SLC25A1, RPL4, PRR4, RPS20, WDR77, HNRNPU, RPS7, ASCC3, EIF2S2, SEC61A1, RTRAF, SNRPD2, HSPA9, CSDE1, BCAN, EWSR1, ERAL1, C1QBP, PRMT5, LRRFIP1, ENAH, RPS6, CKAP4, PACSIN3, EIF2AK2, MRPS22, HNRNPM, THUMPD3, RPL21, SERBP1, MRPS33, CHLSN, POP1, YWHAE, SRSF6, AP2M1, MRPS28, RTCB, RPL15, CAVIN1, RPL24, RAN, RPS5, EVL, SNRPD3, PABPC1, RPL18A, FLII, MRPS6, GNL3, NMT1, EIF5B, LAMB3, RPL36, HDLBP, TSLIG3B, S100A6, EIF4B, TCOF1, WASF2, EIF2S1, SRSF3, LARP1, ARHGAP10, RPS4X, G3BP2, SFPQ, RPS19, SRP9, RPL35A, THRAP3, G3BP1, YWHAG, XRCC6, MRPS16, SELE, KIF2A, S100A10, LLGL1, MRPS5, RNH1, TEX12, MRPS14, MND1, MRPS2, ABCF1, RPLP2, RPS11, RPL3, SRSF5, RPS23, PRB3, RECQL, RACK1, PGAM5, HNRNPAB, MRPS24, RPS16, RPL37A, RPS8, RPL27, H1-10, MRPS10, ASAP1, YWHAB, RPN1, NACA, EEF1D, NOB1, RPL19, RPL22L1, RPL12, HNRNPK, ZC3H15, XRCC5, TSLIG3A, RPS15, DDX17, ABI1, RPL13, PRKRA, TRIM25, PAK4, EIF3B, MRPS34, MRPS26, RPL11, MRPS18B, TFB1M, CYFIP2, PABPC4, GTPBP4, RPL34, RPS12, RPS17, SEC61B, PA2G4, WASF1, SQOR, YWHAH, HEXIM1, RPL10A, SRPRB, RPS27, C11orf98, FAU, TMA16, RPS3, WASF3, RPL30, RPL32, TUFM, RPL18, SFN, MAP7D1, RPS9, RCC2, ILF3, RPL6, SUPT16H, STAU1, TJP2, SPATS2L, CAPRIN1, GTPBP1, PARP1, ANKRD17, RPS3A, SYNCRIP, ABI2, ZNF598, DDX28, DHX30, EPRS1, ARHGEF2, ZC3HAV1, IFI16, SRP14, LASP1, RPL7A, RPS14, YBX1, STRAP, SLC25A6, HNRNPH1, VASP, RIOK1, DDX1, TSR1, RPSA, MRPS7, LRPPRC, TFPI2, SRSF7, RPL38, SRSF1, RPL28, YWHAQ, HNRNPD, MRPS31, CTNND1, HNRNPF, DHX15, BRK1, RPL27A, SLC16A1, RPS24, RPL29, YTHDC2, MCM5, RPL8, PYM1, PPP2R2A, EIF4A1, MRPS12, NCK1, TRIM28, NCK2, RPS29, LRRC59, RPL23A, HSPD1, RPL14, BAIAP2L1, IARS1, MRPS9, RPS18, NHSL3, NOP16, RPS2, HSPH1, HSPA5, SRPRA, RPL23, DAP3, RPS15A, RPLP1, SRPK1, PCBP1, RPS13, SARS2, GRSF1, EEF2, LAMA3, YBX3, SUB1, NCKAP1, RPL7, HNRNPA0, CYFIP1, MTDH, RPS28, RPL17, TBL2, DNAJA1, HNRNPUL1, MRPS17, CKMT1A, TFAM

Column: 41467_2024_55647_MOESM4_ESM.xlsx-i3S-Gene_names
Genes (39): LACC1, EIF4A1, YWHAQ, HSPH1, HSPA4L, WDR77, S100A10, NHSL3, RPL27A, DSTN, HSPA4, HLA-F, RACK1, HSPA5, HSPA9, RAN, PPM1B, RPL23A, RPLP2, SLC25A6, S100A6, EEF2, RPS28, CLNS1A, PPP2R2A, LRPPRC, ARF4, RPS25, PRMT5, TUFM, RNH1, ITGB4, RPS3, FLNA, HSPD1, PCNA, RPL13, UCK2, THUMPD3

Column: 41467_2024_55647_MOESM5_ESM.xlsx-SuppTable_Screening_NSHL3_i3s-gene_name2
Genes (41): HSPA4L, RACK1, PCNA, RPS3, TUFM, HSPA9, HSPA5, HSPA4, RPL27A, DSTN, RNH1, ARF4, SLC25A6, PPP2R2A, TUBA1A, RPS25, RPL23A, EIF4A1, FUS, CLNS1A, RPL13, RAN, YWHAQ, HLA-F, PRPS1, FLNA, HSPD1, S100A6, WDR77, RPS28, LRPPRC, ITGB4, THUMPD3, LACC1, RPLP2, EEF2, HSPH1, PRMT5, S100A10, UCK2, PPM1B
